Source: Rummagene, which extracts columns of genes from supplementary tables. Genes are given as human symbols even where the study used another organism, and not in the table's order.

Genes (1486): SFRP4, SPAG5, RERG, BMPR1B, H2AC8, AVPR1A, EPAS1, PPFIBP2, PYROXD2, GABRG3, COL9A2, BEND5, KLHL24, KCNK10, KLC3, BTK, C1QTNF3, ATOH8, ALDOC, TNR, HBEGF, ARSG, CLSTN2, TOR3A, EMID1, GSTT2, CCL8, RNF144A, WNT2, ARHGEF39, POPDC3, WDR27, VKORC1, CDC6, MIA, LTB, IGFALS, C3, ANGPTL1, OTOR, ZDHHC2, LIX1, PIF1, HOPX, ESPL1, IL18RAP, AKNAD1, TAGAP, POLE, PILRA, TNFRSF13C, LGALS9, PTGDS, IRX1, CXCL14, NELL1, NPNT, MAMDC2, SLC39A12, FOSB, RALYL, TMEM106A, ACCS, ANKRD35, THSD7B, RND1, ACTN3, ADGRE1, ERFE, COL25A1, SKA3, CXCL5, COL3A1, NCAPH, COL2A1, PLAG1, NECAB1, ASPRV1, RGS16, TMEM132C, IFITM3, CDH6, FGFBP3, XRCC2, YPEL2, LY9, PLAUR, ANXA8, MYBL1, GIMAP4, SEMA7A, RNF213, REPS2, SESN3, BDH2, ITGB3, KCNK12, IFITM10, P2RX6, SSTR2, ELN, POLQ, HID1, ARHGAP20, PROKR1, FCGRT, SLC20A1, SELP, PYCR1, HTRA1, TMTC1, ADHFE1, MELK, ATP6V0D2, IL18, FGD3, MYO7A, DLK2, TLR8, CTSO, KRT15, GPR88, TMEM229B, STAB1, CLSPN, CFAP69, PDGFRA, AGTR1, CDCA5, YPEL1, ALDH1A2, CCR1, PCP4L1, SLC35F1, IL2RG, GEN1, SGO1, LPL, POLR3G, MAMSTR, HMGCS2, ART3, CYBB, FCGR1A, RAP1GAP2, CLEC3B, SLC25A23, SYK, PHLDA1, PARP14, CPN2, ITM2B, GRN, CCN2, PLEKHA6, ANO4, NLRC5, CPXM1, CAV2, CHRD, CYGB, CHD7, CCR5, TMEM88, HACL1, BFSP1, ENTPD2, FANCD2, PCDH20, PRR16, CHEK1, TNFSF9, COBLL1, FFAR2, C1QA, CHAF1A, RNASEL, DUSP8, ADAMTS18, SHANK1, SP100, PPEF1, LMCD1, ZWILCH, FABP5, CD163, TSPAN7, DTX3L, ARL5C, ERAP1, EDN1, ACOT1, CCR6, PHYHIP, ANO1, SELENOP, JUNB, PRG4, NUF2, CHTF18, SLC16A2, MASP1, STC1, PKP2, CROCC2, KANK4, FKBP7, KERA, CD207, MX1, EREG, NPL, APOC1, COL13A1, PDZRN4, IL20RA, DEPDC1B, INHBB, PIWIL4, VEGFD, FIGNL1, ST8SIA6, TENM4, TNFAIP3, TIMP4, KISS1R, ELOVL7, GBP6, CARTPT, FBXO40, PTPRB, IL1B, ALDH3B1, KIF19, SMIM1, MYLIP, SCML4, ABCC6, ITGBL1, COL15A1, NDNF, SEMA3E, ARRDC2, PKP1, GAMT, LGI3, LRR1, SMAD6, PLA2G2D, SHISA2, DAPK2, STBD1, PRR9, PMP22, C4B, SPDL1, SIGLEC1, BCKDHA, PTN, HRH1, NOD2, MEST, MTUS1, KIF13B, ARTN, SEPTIN4, NTRK2, H1-1, ATP8A1, ORC1, TREML4, MYOCD, CAV1, GLT8D2, CXCL1, KLF14, KCNA3, KY, IBSP, TMEM132E, TAP1, RGSL1, DYNAP, ATF3, SORBS2, SLC16A9, HOXA1, GIMAP1, WNT16, SLC6A2, PCSK9, PNMA8B, PPFIA3, AURKB, CARD14, MYO18B, HELLS, PDGFC, GPR84, CCDC17, ANGPT2, HMGCS1, CDH19, SRPX, RET, HSPA1B, FIBCD1, COXFA4L2, HMMR, TNFRSF11B, CLXN, AASS, COL16A1, NDST3, CNN1, OLFM3, GREM2, ACTC1, CDH26, ACE, GSC, CTSW, CALHM6, ASIC3, ATP12A, SFRP1, CDCA3, WNT11, PARPBP, RAPGEF5, GGT5, CDH22, RASGRP3, ENPP5, KNTC1, TRIM7, SCUBE2, SNX20, DLGAP5, LHFPL1, PLA2G3, XKR5, MTFR2, TNF, FAM43A, E2F7, GALR2, SPP1, PTCHD1, SFRP2, TMCO4, CKAP2, ATP2B4, CREB3L3, EVA1A, ADGRG5, ABAT, CD200, IGFBP3, FGF14, CRABP1, AGRN, CHRDL1, ITGAL, TCF7, APOBEC1, VSNL1, BUB1, P2RY12, SLC26A7, HIRIP3, AVIL, FNDC5, CHADL, MUC13, CYB561, VDR, GRIK3, CRABP2, NOG, NARF, FMO1, MEFV, DEPDC1, NAGA, PIMREG, APOE, MATN4, FOS, DEPTOR, SEMA3B, DOC2B, ISG15, PCBD1, TSACC, PNCK, PIM1, EPHX2, PSMB10, NEK2, HOXC13, TRIM21, CCNF, CASP14, CAMSAP3, RXRG, KCNE5, SPOCK2, TSPAN32, TICRR, PIDD1, PCDHB5, AREG, IFIH1, SMPD3, ALDH1A1, CFB, TMEM191C, RAD51, GPR146, PARM1, CDC25C, ASPM, SEMA5A, PRKN, PGM5, EFEMP1, IFIT2, NRBP2, OIP5, VWA3B, BMP4, TSPAN2, BST2, AGTR2, ENTPD1, CHST8, PLSCR2, PLAC8, NQO1, ALOXE3, SCIMP, RAMP2, EPHA5, DPT, KLF8, SPATS2L, C2, CCN1, RAD54B, PODN, RBM38, APBA2, GRINA, SKA1, SYNGR4, VSTM2A, GNA14, PHYH, IL1RN, EOMES, SP110, RAB39B, SHANK2, TRIM29, EPHB1, PLTP, ADAT1, LMO4, CYP26B1, SLC16A4, RAB11FIP1, CD79B, SPON1, ANGPTL4, NDC1, SULT4A1, FBLN1, LDB2, PPP1R3B, TRIM36, BMF, MYLK, XAF1, PPP1R3C, LMTK1, BMX, SLCO4A1, MXRA8, CXCR4, THSD4, SLC9A2, PLS1, SLC1A3, MRC1, EHF, CHRNA7, ANKRD1, MYH8, LRRN3, NCAPG2, OLR1, TEK, GDF15, SLC7A2, LHX8, SMPDL3A, WFDC2, PTAFR, HEY1, NOX4, ACSBG1, XKR4, ADAM23, STIL, ECSCR, ADAMTS16, HSPA1A, SPACA1, PRRG3, PER3, LGR5, LRRC4C, RIPK2, DNPH1, SERPINE1, COCH, IGFBP4, DCSTAMP, MYO5C, PHACTR1, SACS, HSD11B1, GPRC5A, HHIP, COL24A1, MYH3, CRISPLD1, CDH4, GPR34, ALG8, OSR2, KCNF1, SMAD7, KIF5C, GPX3, SORL1, TRPM3, CRLF1, TFR2, BSN, GADD45A, CLEC4D, AMIGO2, C1QTNF2, UBE2L6, MISP, CD79A, CHN1, PRSS35, ADH1A, CD2, TNFSF10, CXCL2, RETREG1, MLANA, CP, CLEC11A, FDFT1, EDAR, CCNB1, CHODL, PBK, NR3C2, ESD, COLEC10, CENPF, NCAPG, CTNNA2, RACGAP1, DMP1, UBA7, MAFF, MS4A4A, BUB1B, WNT4, IL18BP, SLC25A35, SNTG2, HPGD, PTGER3, EGFL6, MMP27, NMI, NFASC, RGS17, RAB3IL1, CHRNA1, FOXRED2, CHL1, COL9A3, SLITRK1, ISLR, IFITM1, CHST1, ANGPTL2, TTK, PODXL2, FILIP1L, CENPI, GARIN5A, HOXD9, ENHO, MMS22L, TRIM25, ABCC9, SACK1D, CASP12, NUGGC, TRIM63, DNER, GPR18, LGI2, PDK1, RTN4RL2, IGF1, GULP1, SLC40A1, CD93, PTX4, MFAP4, PRC1, PKMYT1, IZUMO4, SGSM2, DDIAS, MME, AGMO, XPNPEP2, SLC9A9, ERRFI1, CLU, MCTP2, HR, HP, ACOD1, ST8SIA1, SAMD9L, NDC80, KCNQ5, NRTN, SMARCA1, PFAS, PTGS2, SLC16A14, RSPO2, TIMP1, SAPCD2, C3AR1, PTCH1, TCN2, DNA2, PCDHB7, CDSN, MICALL1, RAD51AP2, SLC67A1, FBXO36, LINGO2, CMPK2, GAL3ST1, CBLN2, DBP, E2F8, OGN, KLF11, MDK, CMYA5, IRF9, ANGPT1, TINAG, PRDM1, YPEL3, LPIN1, CD8A, FZD9, CTSK, UHRF1, CD38, POU2AF1, PRR11, EGR1, PRRG4, IL31RA, CILP, ROR1, CKAP2L, STEAP4, RRM2, KCNT1, BARD1, GDNF, DPYD, RAB27A, GLIPR1, PGAM2, NTF3, NECAB2, TAFA2, PAQR6, TSPAN8, FHOD3, KIF20B, CXADR, TLR7, CPXM2, SPARCL1, IER2, PLXDC1, KCNK13, TMEM35A, SCRN1, CARMIL3, IL22, SLC27A6, EXO1, CDH13, LZTS1, ECT2, LRRC4, LUM, BCAT1, ARFGEF3, SEMA4F, FMO4, STAT2, NR1I4, CALN1, CIART, C1QTNF7, NTNG1, CXCL10, MGP, STYK1, SOHLH2, CNPY2, SLC36A2, TIMP3, SLC5A5, KCNK2, COL11A1, KIF9, SPHK1, SLCO2B1, WFDC1, HASPIN, LRRTM1, ITGA8, OPCML, CLEC1A, RFLNB, SLIT1, GUCA1A, PARVG, NRIP3, KIF14, SLAMF9, TAPBP, TRIL, CDCA2, EXOC3L2, TCP11L2, PCDH11X, CAVIN2, PYGM, S100A3, MEOX2, TIPE3, TNN, CLDN2, RBPJL, SERINC2, TNNT3, AOAH, EFCAB7, DBF4, SLCO5A1, ADGRG1, EGR4, FZD4, PLXNC1, WSCD2, EME1, KCNG4, CAMK4, BACE2, FXYD1, CACNB4, KCNG1, RIPOR3, SSC5D, EPYC, ABI3BP, CD180, PEG10, OOEP, DRAXIN, IP6K3, NREP, PDP1, MNS1, FLYWCH2, KIF18B, CXCL12, PTPRR, SLFN5, TEX12, STAB2, RANGAP1, SYT13, FMN2, IFI35, PCDHB9, EVPL, KCP, LGALS3BP, CYP1A1, TPX2, HPGDS, FMO5, PSMB8, EFNB3, ADAMTS8, COL23A1, AURKA, GFRA2, ADD2, FCGR2B, CPQ, GBP3, PLSCR4, PRLR, SCARA5, SLC6A17, TNK2, IL6, SCN7A, MYO1E, GLI1, C1QC, HAS2, SLCO2A1, PDLIM2, SUSD2, APOL6, BHLHE41, MEGF10, CILP2, C2CD4A, KLF15, PLPPR3, SCG2, CLEC6A, CYS1, KNG1, DUSP14, BAALC, HEY2, PLA2G4F, CMBL, CRCT1, KCNH1, METTL27, GRIK1, ITGA10, COL1A2, PARP9, CLEC5A, PTPN20, SOSTDC1, F13A1, BMP3, KIF15, HERC3, TMTC2, KIF22, SLC11A1, EXOC3L4, TROAP, ISG20, TMEM178A, PDE7B, NAGLU, KNL1, GJB4, NID2, THBS2, GALNT9, LRRN4CL, THRSP, CYP7B1, PLIN4, DCLK3, GJB3, DPP7, IRF4, IL17RD, GASK1A, CLEC4E, KIT, ABCA9, KCNQ4, GAS6, DIPK1C, OSM, MMP13, LIG1, GBP7, TM7SF2, LY6E, CX3CR1, MAFB, PCDHGA6, NAV2, RARRES1, CCBE1, CAPN3, RASSF4, POU6F1, SMOC2, PCDHA9, NNMT, RAD54L, PDGFD, OAS3, ISLR2, TMEM202, TINAGL1, PINK1, FGR, CCPG1, OPLAH, C5AR1, LHFPL4, SLC47A1, MUSK, IFI44, TMEM252, CERKL, RASL11A, ENPP1, DLX2, B3GAT1, HMCN1, PARP12, ITIH5, TMEM44, UNC93A, HVCN1, SEMA3D, TPMT, ADRA2C, LEPR, SMAD9, DCST2, PLD5, NFKBID, HSPB2, PPBP, CAMK2A, TNIP3, GRM7, DNAH1, FHIT, ZBP1, GPR183, CCDC85A, CST3, CD84, CALML4, GAS7, CNTN3, PALMD, POSTN, DMPK, CTLA4, ASPG, CRIM1, KRT222, EPHA3, PANX3, TMEM86A, LVRN, ITGA2, SPNS3, FGFR3, ARHGAP36, HCFC1R1, MLKL, TCEA3, ALOX5, GDF10, CNTNAP2, PLA2G5, CD19, C1QTNF4, KCNB1, ENPEP, CD68, ATP1B2, COL28A1, CDC20, FOSL1, FABP7, DNM3, SMC2, SMPDL3B, SERPIND1, KLHL13, TLL1, P2RX2, EMB, GXYLT2, PTX3, PTGFR, SYT9, H1-5, RASSF6, PVALB, OMD, HLF, BNIP3, DIAPH3, MOCOS, GBP5, RARRES2, GJA4, CNTFR, CLEC14A, ITGB6, COLQ, TMEM26, LGI4, PIK3AP1, MCF2L, DDO, FUCA2, GZMM, HMGA2, ZFP36, RAPH1, TEAD4, ABLIM3, UCMA, GAS1, NCAM2, GTSE1, SLPI, GBGT1, PDGFRL, NES, MATN2, MS4A1, SUGCT, CDC45, RSPO3, C1QB, ALDH3A1, KCTD14, MAB21L2, SBSN, SLC35G2, TGM5, COMP, CLDN1, CCRL2, ACP5, TNNT1, DYRK3, RBP1, CEBPA, POP1, ZBTB40, DUSP1, CD44, COL8A2, KLRG2, PIK3CG, INSIG1, PLB1, OLFML1, COX4I2, WFDC12, TNMD, AQP1, HEBP1, SPTBN5, ERCC6L, MACROD1, IER3, ARHGEF37, RCC1, MPST, RSAD2, OLFML3, ACKR4, TTC22, KIF23, PCDHB4, ADAMTS17, ADAMTS15, PCOLCE2, ICOSLG, CDCA8, MAL2, RTN4RL1, FBXL22, CDHR3, NALCN, STAT1, NRCAM, SLC4A8, MYBL2, GPRC5C, SATB2, RTP4, PNMA2, PLK1, PI16, TK1, BMP7, ECM2, CENPE, ANKLE1, CAPN6, MFAP3L, OLFM2, ENPP2, RAPSN, PAMR1, ADGRD1, MEGF6, EFNA3, CAMK1G, LURAP1L, CIT, SPC24, SERPING1, PTPRN, DUSP2, KCNJ15, VIP, DIO2, NFKBIZ, AQP5, CREBRF, UNC5B, IQGAP3, SCD, RASGRF1, SHCBP1, MZB1, ABHD15, SERPINB2, TACR1, H1-4, TBX4, MGST1, CPB1, CDK15, RTN2, AQP2, SLC5A7, HK3, HSF4, ENTPD3, DOK2, IFIT3, SLC2A4, NIPAL4, IFIT1, HOXD8, A4GALT, ITGB4, ALDH1L1, GJB5, CHRM2, LAMC3, LTBP1, PLVAP, TAFA5, CTSF, PRTN3, C1QTNF1, FGF1, PPARGC1A, MSX2, DUSP9, GABRA1, GADD45G, CD33, ADAMTS2, STEAP1, CCNA2, SPRN, ARL11, OIT3, SFN, MFAP5, DCHS2, GFRA1, VSTM4, FBN2, CYB5R2, KCNE4, MANSC1, NEGR1, CMKLR2, NGF, KCNJ2, CXCR6, TTC9, TOX, ADRB3, GRIN1, EIF2AK2, KCNJ8, SPEF2, G0S2, APOF, APPL2, BIRC5, MYH11, CHN2, ONECUT2, PLEKHG4, IL17D, TLR2, CDKN1C, AHRR, STARD4, ADRA1A, MYBPC1, PF4, GRK3, CFH, APOD, IRF7, FCMR, PROM1, GREM1, KLRD1, DUSP5, INHBA, KIF2C, ACAN, NETO2, TREM2, ACP3, MNMIP1, KNSTRN, USP18, SH3BGR, GRPR, LAMB3, DCN, TMIGD3, WFIKKN2, PRSS22, CYBRD1, PORCN, CCDC3, GALNT15, ALPL, VGF, BRIP1, GPRASP2, KLHL29, LRATD1, CACNG8, PENK, NAPRT, CENPA, GSTO2, FANCB, IKZF2, ARHGAP11A, MYH15, HEYL, CNGB3, PDE9A, COL14A1, CD274, HTRA3, MS4A14, KIF4A, TACC3, RIGI, NRGN, GBP2, CCNB2, PCDHB11, TLR3, ADGRL3, LOXL4, DLG2, CTRC, UTP14C, ASPA, IL22RA2, CADPS2, CSRNP1, RAMP1, TRIM5, ASPN, IKZF3, MYH1, FNDC1, PARP10, DHX58, NPTX1, SYNM, ITM2A, SCN3A, RAB3B, RASL11B, CDC7, PYCARD, MMP3, MAOB, ZFR2, GRIN3A, HDAC11, MORC1, HOGA1, ROBO2, FRMPD1, PDLIM3, FGF21, SOX7, FBLN7, CPZ, RTL3, SYNGR1, FOXM1, JAKMIP2, TULP1, PDE11A, TMEM42, AMPH, CDH8, NIPAL1, KCNS3, PXYLP1, ACSS3, FAM181B, IRGM, LBP, RNF112, FABP3, FREM1, OASL, TMEM204, FXYD6, RGS4, REC8, SHISA3, UBE2C, FGFR4, MMP9, KCNS1, EEPD1, PLAC1, AGT, ROBO3, LAMA1, ADAM33, BMP2, NPAS2, PLEKHA4, SLC6A15, TUBA8, MST1R, KIF20A, LNX1, SBSPON, LEF1, NCALD, SLC13A5, CD7, COL26A1, LIPG, IL11, RBFOX1, P2RY13, ALDH1A3, HFE, SFTPA1, EPM2A, GPM6B, LRP2, PPARG, RIN2, FAM167A, CCDC42, FAP, DDX60, PRKG2, ANKK1, TMEM205, PCED1B, TBXAS1, IL33, BGLAP, TSLP, PDE1C, MSMO1, NFE2, SERPINB9, INCENP, P2RX5, C8G, MPEG1, IL19, CXCL9, LY6D, LY6H, C5AR2, SNCAIP, IL33R, EDNRB, TLCD4, NOTUM, LIMCH1, KIF11, FAM180A, PI15, MARCHF1, MCM5, CTNND2, ZKSCAN4, CD34, NAMPT, PPP1R16B, AUNIP, MFAP2, SYT14, PCDHB8, AOC3, GJB2, LRP8, OAS2, B2M, CNGB1, LGR6, CSAD, GPHA2, MS4A7, ASF1B, INKA2, HERC6, ZFP14, DLK1, TSPAN33, ANLN, HMGA1, PTGDR, NRXN1, BMP15, CD244, DNMT3L, FMO3, GSTT1, LRRC8D, ADAR, WDHD1, HOXA2, MCM10, LRRC8E, MKI67, PCSK5, ZC3HAV1, SP7, SELENBP1, CEP55, APLN
Column: ART-75-2148-s005.xlsx-Significant_Genes-Gene_Symbol

Genes (246): TMEM44, ZFP14, GGT5, FBN2, SHANK1, SCARA5, SLC27A6, MEGF10, CYP7B1, ATP1B2, PCSK9, ENTPD3, XPNPEP2, ACE, ROR1, ADAMTS15, HTRA3, ABCA9, PLSCR2, KCP, LHX8, PARP10, CXCL12, GAS7, PTGFR, MATN2, IFITM1, ITIH5, IRX1, MST1R, SERPING1, HPGD, SCN7A, RSPO3, FBLN1, MYBPC1, TMTC1, COXFA4L2, P2RX6, BMP3, HOXA1, AOC3, TEK, MAB21L2, EMB, ITGBL1, PCSK5, DPT, CP, SLC1A3, AGTR2, DLG2, TMEM35A, OLFML1, C2, CMPK2, STEAP4, GBP7, LDB2, NNMT, ADAMTS2, SLPI, MAFB, CLEC14A, MGST1, OPCML, TENM4, RASL11B, KCTD14, PPP1R3C, VSTM2A, TMEM26, LGR5, IGFBP3, ALDOC, GASK1A, CCDC3, TMEM178A, ACTC1, PPARGC1A, C4B, MME, GRIK1, NID2, SCG2, PLAC8, CDKN1C, EFCAB7, RNF144A, ALDH1L1, ABI3BP, ZBP1, ENPEP, BMP15, CHRDL1, PDGFRA, SYNM, EEPD1, TRIM21, TNNT1, SFRP1, GULP1, GALNT9, APOE, LGI2, SUSD2, NCAM2, MDK, HOXD9, KCNE4, ANGPT1, FMO1, PNMA8B, C1QTNF3, MEOX2, PI15, FAM43A, SELENOP, SP100, SHISA3, FZD4, CTNNA2, GPX3, F13A1, RBPJL, ADGRD1, SLC7A2, PPP1R3B, PRR16, PLEKHG4, TBX4, UBA7, MMP9, PARP14, STAT1, KCNJ8, YPEL1, RAB3IL1, KLF15, MFAP5, ACSS3, NTRK2, MUSK, MMP3, APLN, CHL1, REPS2, COL26A1, EMID1, TSPAN8, OTOR, SEMA3D, AGTR1, NDNF, SEPTIN4, TMEM252, CPZ, MAMSTR, DHX58, SESN3, FZD9, FNDC1, COL14A1, BEND5, SHISA2, MEGF6, MYLK, SPARCL1, LBP, CLU, EFEMP1, CPXM2, COL24A1, ATP12A, ART3, BMX, COL23A1, TIPE3, CFH, SEMA5A, PDE11A, TM7SF2, OSR2, OPLAH, C3, GDF10, NFASC, FXYD6, POSTN, CHODL, EPYC, PTGDR, PGM5, SLC16A2, ALPL, RASSF4, TNNT3, CAMK4, RTN4RL2, ANGPTL1, CAPN6, AGRN, CMYA5, GSTT1, CPXM1, CLEC11A, HP, COL28A1, RIPOR3, FHOD3, OGN, ENTPD2, FXYD1, FOXRED2, OLFML3, WNT16, TOR3A, MMP13, KERA, LPL, G0S2, ACOT1, NUGGC, ITM2A, C1QTNF7, MATN4, PENK, MYH8, AVPR1A, MFAP2, PTGER3, NARF, COL9A2, BMP2, MAOB, NREP, EGFL6, BMF, TRIM25, NPAS2, COL3A1, NMI, ABCC9, SLC9A9, RSAD2, PI16
Column: ART-75-2148-s005.xlsx-Venn_Diagram_Lists-Unnamed_0

Genes (78): RIPK2, INHBA, PCP4L1, NES, NOTUM, SERPINE1, PCDH20, GJB3, ZDHHC2, ARHGAP36, TINAGL1, TSPAN2, RTN4RL1, RASGRP3, DIO2, NIPAL4, CMKLR2, KCNF1, ENPP1, ALDH1A3, COCH, GPRC5A, PPBP, NPTX1, CRCT1, SFN, EREG, LINGO2, PTGS2, ELOVL7, C5AR1, NOG, ABLIM3, OLFM2, CD207, ANO1, LRRC8D, SLC20A1, SLCO4A1, LGR6, SEMA4F, FAM181B, MCF2L, PKP1, MFAP3L, FIBCD1, LRRC4C, RGS17, NRIP3, CXCR6, RBFOX1, RAP1GAP2, PKP2, NGF, HBEGF, HMGA1, ANKRD1, CDH6, DYNAP, AHRR, KLRG2, LAMC3, SERPINB2, GREM2, GJB4, LRATD1, TNFRSF11B, CHRNA1, FGD3, ITGB6, ANXA8, LEPR, SEMA7A, NIPAL1, HMGA2, WNT2, SLC6A15, SCN3A
Column: ART-75-2148-s005.xlsx-Venn_Diagram_Lists-Unnamed_2

Genes (163): OTOR, COL14A1, EDN1, RAMP2, SFRP2, ELN, IBSP, CHRDL1, RSPO3, PDZRN4, EGFL6, HP, EMB, IGFALS, SMPD3, PLVAP, VSTM2A, SERPING1, CALN1, ABCC9, RAPSN, LPL, ART3, SFRP1, NPNT, RSPO2, G0S2, SELENBP1, TSPAN7, BEND5, ANGPTL1, EMID1, CTNNA2, GRIK1, GPX3, RERG, HLF, RTN2, FAM43A, RARRES2, ATP1B2, ADHFE1, SELENOP, TMEM178A, PTGER3, ENPEP, PPARGC1A, ADAMTS15, MAOB, LBP, ROBO2, FXYD1, EDNRB, ALPL, CLDN1, CHODL, LGI2, RBPJL, CEBPA, TRIL, LVRN, CLU, RALYL, BMF, GALNT9, DPT, CLEC3B, SLC47A1, LRRN4CL, EPAS1, IGFBP3, CHST8, MATN4, SFRP4, SNCAIP, PTN, PI15, PTGDR, GAS1, CLEC14A, CFB, ENTPD3, ACE, PPP1R3C, LHX8, PRLR, LGI4, GASK1A, RAMP1, AGT, ACTN3, TMEM252, TSPAN32, PDE11A, DEPTOR, VEGFD, SNTG2, FAM167A, NRXN1, SYNM, STEAP4, ANGPTL4, AMIGO2, SLC7A2, OSR2, PPARG, C1QTNF7, AVPR1A, HMGCS2, KCNT1, TRPM3, DPYD, NTRK2, KLHL29, DRAXIN, SHISA3, ENTPD2, TMEM44, NRTN, MEOX2, FZD4, MYH8, TMEM86A, SLFN5, CDH13, HOXD9, PROKR1, COL26A1, MYH1, C4B, ARHGAP20, NREP, BGLAP, KCNE4, SCG2, TSPAN8, NRGN, EFCAB7, DCHS2, SCARA5, PODXL2, DLK1, WNT16, AGTR2, COMP, MGST1, APOE, SLC35F1, TEK, LDB2, C3, APOC1, COL28A1, HOXA2, PTGDS, PCDHB9, BDH2, ADH1A, LRRN3, PENK, ZFP14, HOXD8, SUSD2
Column: ART-75-2148-s005.xlsx-Venn_Diagram_Lists-Unnamed_4

Genes (56): COCH, KIT, PKP2, CD274, PTGS2, KCNJ15, FGFBP3, PDGFC, PILRA, MASP1, CYBB, RAB3B, LRRC8D, VIP, TEAD4, PRRG4, CLEC4E, SPON1, SLAMF9, PRKG2, SFN, CRCT1, SLCO2B1, IFI44, LEPR, SERINC2, GPRC5A, CXCR6, GPR183, CLEC5A, KLC3, IL18RAP, LTBP1, LIPG, GPR84, ITGAL, CRLF1, PLAG1, PKP1, GLIPR1, AMPH, PTPRN, MX1, SEMA3E, ERFE, ANKRD1, MYH11, GJB2, CX3CR1, ENPP1, SLC20A1, SPP1, KCNK2, MSX2, AQP5, NIPAL1
Column: ART-75-2148-s005.xlsx-Venn_Diagram_Lists-Unnamed_6

Genes (271): DYRK3, JUNB, HBEGF, RASSF6, PPP1R16B, CHST8, DRAXIN, CEP55, UBE2C, BAALC, CXCL1, PRR11, RBM38, IER3, GJB4, CXCL5, RIPK2, FMN2, FGFR3, E2F7, IL31RA, ANKK1, SYT13, ABLIM3, ELOVL7, SOX7, PCDH20, STEAP1, TNFRSF11B, SFN, NAV2, MICALL1, HEY2, NGF, LHFPL4, THSD4, HMGA2, ORC1, SBSN, ONECUT2, COLEC10, CENPF, MZB1, LRRC4C, PXYLP1, GJA4, SLC4A8, CCN2, LURAP1L, ADRB3, INHBA, PFAS, IL19, IL33R, NRCAM, FILIP1L, CTNND2, RGS4, PIDD1, PEG10, DNMT3L, ITGB6, GRIN3A, FOSL1, SELP, PANX3, CXCL2, S100A3, VGF, NDST3, ENPP1, MFAP3L, RTN4RL1, DDIAS, CDH22, SMAD7, LAMB3, CLSPN, COBLL1, KIF18B, HHIP, CRLF1, COCH, SACS, CCN1, KCNS3, SLC13A5, DUSP8, ANGPTL2, INHBB, ACSBG1, ATOH8, TIMP1, CD2, TCF7, AURKA, TUBA8, SMAD9, RASL11A, LGR6, ASPRV1, EME1, PRG4, HEY1, LRP2, MUC13, DLK2, PTCH1, SEMA4F, ALPL, ABHD15, CHN1, DIAPH3, SLC9A2, ARHGAP11A, LRATD1, GLI1, SMPD3, DUSP1, EDN1, CD79B, SP7, TIMP3, GIMAP4, GDNF, POLQ, NPNT, PLAUR, ADAT1, KCNH1, FABP7, KCNK12, FIBCD1, NOG, EVA1A, GDF15, HMGA1, MYO18B, CCBE1, SLCO4A1, PTPRN, ANO1, TSLP, MYBL2, SERPINE1, KCNG1, SERPINB2, ADGRG1, IKZF2, MYOCD, PCOLCE2, CD44, DUSP9, LEF1, PTX3, ERRFI1, CIT, ROBO3, NTF3, IL1B, FAM181B, RRM2, CDC20, DNER, SMAD6, RBFOX1, AVIL, DUSP2, NRIP3, GRPR, GABRG3, IL20RA, CYP26B1, CNGB1, MYH3, STC1, FGD3, RAB39B, RGS16, PHLDA1, CTSW, TNK2, NDC1, SLCO5A1, PARM1, NOTUM, CHST1, RND1, SLC6A15, CAVIN2, EGR4, GTSE1, TRIM36, OLFM2, CYP1A1, GRIK3, CASP14, ESPL1, ALDH1A3, GREM2, SLCO2A1, EFNA3, RAPH1, CHRNA1, CD79A, AUNIP, PRR9, CXCR6, HERC3, SHANK2, RCC1, ATP2B4, MYBL1, RET, INKA2, GJB3, SULT4A1, PKP1, KCNF1, CNN1, CDH6, PPBP, POP1, PLXNC1, EREG, NQO1, UNC5B, EOMES, PCP4L1, DYNAP, AHRR, PRSS22, RASGRP3, AREG, WNT2, CDSN, PTGS2, CAV1, KCNK10, SLC6A17, MAFF, FOXM1, LAMC3, OLR1, GZMM, IL11, PLA2G4F, CRIM1, CFAP69, CCNF, ESD, WNT11, ANLN, POLR3G, TMTC2, DUSP14, HOXC13, TNN, RARRES1, RGS17, CD19, DLX2, SSTR2, PRC1, SYT14, ASIC3, WNT4, BMPR1B, PNMA2, IL22, LEPR
Column: ART-75-2148-s005.xlsx-Venn_Diagram_Lists-Unnamed_8

Genes (744): PLA2G5, APOL6, IRGM, CRABP2, NCAM2, C1QC, PLA2G3, EPHA3, SCUBE2, CHRM2, DLG2, MSMO1, GAL3ST1, SPARCL1, PDP1, IRX1, APOBEC1, GPX3, KLHL13, TFR2, GADD45A, PLS1, DDO, ROBO2, FMO5, FHOD3, HVCN1, PODXL2, CST3, MYO1E, SEMA3D, NECAB1, UCMA, LZTS1, LHFPL1, ATP12A, MAMDC2, ZBP1, MFAP4, ITGB3, PCDHB9, KANK4, ARFGEF3, ACSS3, STARD4, CD200, GSTT1, HFE, PIK3AP1, TBXAS1, NELL1, ANKRD35, TMEM106A, GAS7, ARSG, CHN2, SLPI, CTSO, VWA3B, TMEM252, C1QB, DDX60, PPEF1, CALN1, MGP, KNG1, SLC16A4, GRM7, EGFL6, CSAD, NAGLU, GBGT1, FNDC1, ZFR2, SLC2A4, CPN2, ITGA8, PAQR6, CCDC3, MS4A4A, DTX3L, G0S2, PSMB8, SEPTIN4, ARL11, CCL8, IL17RD, TLR2, ADAMTS16, GPR146, CNGB3, KIF19, MEGF6, SLFN5, POSTN, CALHM6, BMP4, MUSK, CDHR3, PI15, TRIM21, F13A1, CHRDL1, DNM3, PCDHB4, WFIKKN2, COL8A2, IFI44, MMP3, SCRN1, PPP1R3B, CPB1, ACOT1, SLC26A7, FAM180A, PCDHGA6, HPGD, IFIT1, AGMO, GUCA1A, PGAM2, HSF4, CPXM2, DPP7, XKR4, RARRES2, CYB561, PTCHD1, CPZ, BFSP1, ANO4, SHISA2, PARP9, TMEM86A, RTP4, GPM6B, ADAMTS15, RNF213, LNX1, STAT2, OLFML3, COL11A1, CD84, HMCN1, RBPJL, TMEM191C, CTSK, MYO5C, MYH15, TRIM5, SP100, PORCN, MISP, AOC3, VSTM2A, GPRASP2, C3AR1, GRIN1, CLEC11A, WFDC12, PER3, ABI3BP, SLC6A2, SLCO2B1, MAFB, SESN3, ART3, HCFC1R1, IGFBP4, CD33, DMP1, AGTR1, FDFT1, TIPE3, SMARCA1, KIF9, OSR2, ITM2B, FMO3, CFH, PIWIL4, ADAM23, PNCK, ENHO, CLEC4E, WDR27, APOD, FXYD6, RNF112, CP, FXYD1, ZKSCAN4, BHLHE41, PROM1, CPXM1, SCML4, HLF, CXCL10, TMTC1, AQP2, CAMK1G, HERC6, SGSM2, MS4A14, EEPD1, LIX1, CNTN3, YPEL2, SRPX, CLU, REC8, DCLK3, OPLAH, NTRK2, ISG20, ITGBL1, PTPN20, MAB21L2, ATP8A1, CLXN, SPOCK2, COL16A1, IFITM1, GAMT, SHANK1, CARTPT, SPHK1, MLKL, PARP14, ABCC6, ITGA2, EPHA5, OGN, ABAT, APOE, ATP6V0D2, TACR1, EVPL, FCGR1A, TENM4, KLHL24, CNTNAP2, ADH1A, CILP2, LMCD1, BMP15, PRLR, FCGRT, GPRC5C, TRIL, MXRA8, COL26A1, PMP22, RIGI, GASK1A, KCNJ2, LGALS9, TNFSF10, ITGB4, C4B, NCALD, SSC5D, ALDOC, NLRC5, PLTP, FBLN1, CCR5, UBA7, TMEM205, FZD9, GABRA1, PLEKHA4, KCNE5, RIN2, CRISPLD1, LBP, ALDH1A1, KCNE4, SLAMF9, IP6K3, PTGDR, HACL1, TMCO4, BMF, ANGPTL1, LPIN1, RTL3, SLC39A12, TINAG, HSD11B1, RALYL, TNR, COLQ, SLC16A14, TMEM229B, B2M, COL9A2, NAPRT, SELENBP1, CD38, MIA, NREP, CD34, ASPA, TSPAN8, CLDN1, KCP, C3, PDE9A, ADGRL3, TREM2, GALNT9, ADHFE1, PARP10, DHX58, MANSC1, CCPG1, CALML4, AGT, C1QTNF4, LDB2, NEGR1, IL18, TCEA3, AGRN, ERAP1, IFITM10, IFI35, RNASEL, IGFALS, GBP3, DCST2, ADAM33, COL9A3, IFIT2, SLC27A6, FMO1, GSTT2, PLXDC1, ACP5, CTNNA2, PLD5, TAPBP, KRT15, ABCA9, EXOC3L2, SLC16A9, SP110, HK3, SLC40A1, PYCARD, AQP1, ITGA10, PTGER3, MEGF10, MYO7A, ECM2, PDE1C, TULP1, ADGRE1, TLR3, FGFR4, THRSP, RAPSN, GBP6, ZC3HAV1, HID1, VIP, DMPK, PPARGC1A, GALR2, LMO4, PALMD, KLF11, UTP14C, LRRN4CL, ECSCR, CAPN6, CMYA5, GRIK1, TLR8, TPMT, MS4A7, PDLIM2, SFRP2, IFITM3, SUSD2, ISG15, CD180, PDLIM3, LGALS3BP, ABCC9, MMP9, GNA14, SHISA3, C1QTNF7, CBLN2, AASS, SCG2, ALOX5, EIF2AK2, TRIM25, NAGA, BST2, GALNT15, CXCL12, SLC35F1, SPON1, ENPP2, GBP5, HMGCS1, VSTM4, CERKL, HOGA1, CYBB, PSMB10, LY9, ENPP5, MAMSTR, P2RY12, C1QTNF3, CPQ, CHADL, PLIN4, ARRDC2, CLEC6A, OLFM3, CYGB, C5AR2, COXFA4L2, ASPG, NUGGC, TM7SF2, SMPDL3B, RXRG, CYP7B1, GPHA2, TNMD, WNT16, IFIH1, LMTK1, GSC, KLF15, PLPPR3, FAP, SLC11A1, CYS1, GFRA2, RAD51AP2, P2RY13, CMBL, PLSCR2, MME, SORL1, BACE2, DNAH1, YPEL3, IGFBP3, TLR7, NOX4, TRIM63, SMOC2, KCNS1, TOX, SIGLEC1, SCN7A, KIF13B, RSPO3, SERPIND1, COL28A1, GBP2, THBS2, FRMPD1, COL1A2, PCSK5, MFAP2, C2, USP18, ITIH5, TCP11L2, CX3CR1, PIK3CG, FAM43A, TEK, HTRA1, NPAS2, PDK1, EPHB1, PGM5, TLCD4, CAMK4, CHRD, FABP3, PCDHB8, FUCA2, NRBP2, MST1R, MLANA, TGM5, KLF14, RFLNB, BMP2, NFE2, FBXO36, ALDH3B1, ACOD1, ANGPT1, GPR84, CREB3L3, PPFIBP2, SYNM, GPR88, NFASC, RSPO2, OMD, STEAP4, CRABP1, SYNGR4, SLC25A23, DCN, CHODL, CDK15, BSN, INSIG1, NID2, MYLIP, OASL, HOPX, ENTPD3, NRGN, MX1, SLC1A3, BNIP3, HTRA3, RETREG1, C1QTNF1, DOC2B, CXCL9, CCDC85A, CILP, FGF21, A4GALT, KCNJ8, CHRNA7, NAMPT, CADPS2, MATN4, KCNT1, FGF1, CMPK2, CYBRD1, AOAH, PCSK9, SLC25A35, TEX12, YPEL1, UBE2L6, BTK, SEMA5A, LGI3, PHYHIP, TMEM44, LUM, GRN, PCED1B, MTUS1, CASP12, FBN2, GLT8D2, CDKN1C, PLB1, RASL11B, PHACTR1, KCNB1, PDE7B, ALDH1L1, NMI, GRINA, SEMA3B, GDF10, FMO4, ADAMTS8, XAF1, ADAMTS2, VSNL1, TMEM178A, RASGRF1, IRF7, GPR34, PLEKHA6, COL15A1, DPYD, PODN, SELENOP, OTOR, PYCR1, ENTPD2, TMIGD3, OAS2, TOR3A, GGT5, SLC67A1, C1QA, IRF9, SERPINB9, RASSF4, ISLR, MACROD1, SPRN, COL25A1, ITM2A, CARMIL3, KISS1R, ASPN, FGF14, PCDHB5, LGI2, MATN2, RBP1, IL33, SERPING1, BEND5, AGTR2, WFDC2, CD93, DAPK2, EFNB3, CREBRF, PCDHA9, CLEC14A, PTPRB, SFRP1, TRIM29, HR, CD163, CAMSAP3, COL14A1, STAB1, SBSPON, SYNGR1, MDK, PYROXD2, CCDC42, LY6E, APPL2, PDGFRL, OLFML1, PLAC1, REPS2, APOF, IGF1, SLC16A2, EMID1, P2RX2, RNF144A, OAS3, KCNK13, ENPEP, OOEP, MYLK, FREM1, XPNPEP2, LGR5, P2RX6, MRC1, FCGR2B, AMIGO2, CYB5R2, MPEG1, SMIM1, IZUMO4, NALCN, COL3A1, LPL, CHL1, ACCS, ADAMTS17, SLC7A2, PENK, FABP5, ADAMTS18, MEST, CDH8, HMGCS2, PLSCR4, SAMD9L, RAPGEF5, CTSF, SPATS2L, SMPDL3A, MORC1, SORBS2, FKBP7, KERA, HPGDS, MEOX2, PDZRN4, EDAR, PVALB, SLC5A7, DPT, CIART, RAB3IL1, DIPK1C, SLC9A9, MMP13, PTN, ACKR4, P2RX5, IFIT3, ADAR, GULP1, FBXL22, IL18BP, NARF, PHYH, PYGM, CD68, MOCOS, SCARA5, PRSS35, TAP1, CLDN2, STAT1, METTL27, PCBD1, TMEM204, CAMK2A, RSAD2, ENTPD1, PARP12, WFDC1, GAS6, THSD7B, KCNG4, PAMR1, EPM2A, GBP7, DBP, PCDHB7, CLEC1A, ACE, EPYC, TTC22
Column: ART-75-2148-s005.xlsx-Venn_Diagram_Lists-Unnamed_10; ART-75-2148-s005.xlsx-Venn_Diagram_Lists-Unnamed_68

Genes (354): GJB4, CXCL5, RAD54B, FIGNL1, IL6, KIF20A, NUF2, ARHGAP11A, POP1, MCM5, STIL, INHBB, IER3, CD7, SHANK2, DUSP1, MYBL1, SLCO2A1, NCAPH, KIF15, IL22RA2, LRP8, LOXL4, MCTP2, IL18RAP, TNFAIP3, CHST1, IQGAP3, BCAT1, PLAUR, ST8SIA1, PKMYT1, ZWILCH, CENPE, LGR6, TNFRSF13C, DNA2, CHD7, PCDH11X, PLA2G4F, ZFP36, WNT2, ITGAL, TROAP, POLQ, CDC6, LAMC3, XKR5, AURKB, NEK2, CDCA2, PLA2G2D, CHTF18, CACNG8, GIMAP1, ANLN, TRIM7, CAV1, SATB2, DUSP9, ADGRG5, FOXM1, TREML4, GJB3, MKI67, SOX7, PIDD1, CD244, IL2RG, KIF14, POLE, INKA2, ARHGEF39, H2AC8, NDC80, NGF, UHRF1, CD79A, ANKLE1, CSRNP1, CDSN, CRCT1, CNGB1, RAD51, KIF18B, AREG, CENPF, AVIL, DYNAP, VGF, CASP14, LRRC8E, SPC24, KIF4A, KLF8, GREM1, DLGAP5, HHIP, FANCB, CDCA8, NOD2, JUNB, ATF3, TNFSF9, TSPAN33, PRR11, TMEM88, HRH1, NOTUM, MCM10, CHEK1, SFN, CDC20, ECT2, SKA3, SFTPA1, TNIP3, TK1, KNSTRN, EHF, VDR, ALG8, CCNA2, MNS1, STBD1, EGR1, TICRR, KCNQ5, POU2AF1, ERCC6L, LIG1, PCOLCE2, INCENP, LEPR, CEP55, TACC3, CTLA4, E2F7, PARPBP, TTK, DUSP5, SLIT1, INHBA, GDNF, LY6D, HASPIN, ESPL1, GRK3, ORC1, ASPM, PARVG, CCNB1, SCD, CCN1, WDHD1, SYK, FCMR, CXCL1, COL2A1, COCH, SMC2, LAMA1, MS4A1, AUNIP, OLR1, DIAPH3, BARD1, SKA1, ENPP1, PLK1, PRG4, NFKBIZ, ZBTB40, TNFRSF11B, OIP5, CKAP2, BMP7, STYK1, GTSE1, CRLF1, CXCL14, PCP4L1, CXCR4, PBK, RACGAP1, SBSN, CDC7, IER2, LTB, PIM1, BIRC5, CHAF1A, HSPA1B, STEAP1, GEN1, CXCR6, RANGAP1, DEPDC1B, ACTC1, FANCD2, CAV2, ASIC3, ICOSLG, CD8A, KIF5C, DCSTAMP, SLCO5A1, RGS16, TPX2, EME1, NR1I4, CENPA, CXCL2, DNPH1, NCAPG, SPP1, H1-1, CD44, IL1RN, RGS17, BRIP1, FOSL1, CIT, SULT4A1, NRIP3, SLC35G2, SEMA4F, CKAP2L, SACK1D, IRF4, ARL5C, OSM, KNTC1, SERPINB2, CNN1, PILRA, SOSTDC1, MMS22L, COLEC10, DDIAS, MTFR2, PIMREG, NDST3, FFAR2, PRC1, ACAN, NQO1, GJB5, SEMA3E, TAGAP, UBE2C, DBF4, HIRIP3, HSPA1A, H1-4, TTC9, PHLDA1, NAV2, HELLS, GPR18, JAKMIP2, FOS, NFKBID, SERPINE1, AURKA, IKZF3, PLXNC1, CD79B, PKP1, FGR, EXO1, KIT, LTBP1, SPDL1, BUB1, MEFV, CROCC2, BUB1B, PTGS2, CHN1, CDCA3, FOSB, RRM2, CCNF, TIMP1, KCNA3, CDC25C, PIF1, SGO1, LRR1, CCRL2, CDCA5, TNF, E2F8, SAPCD2, CENPI, MELK, SNX20, PNMA2, MYBL2, CCNB2, HAS2, PTAFR, KLRD1, HMMR, NDC1, KNL1, KIF2C, CFAP69, NCAPG2, TRIM36, IL33R, SLC5A5, RAD54L, EVA1A, KIF22, PRDM1, LIPG, SLC4A8, RAB11FIP1, SPNS3, DLK2, BAALC, CCR6, CDC45, CCR1, DEPDC1, ST8SIA6, PTPRN, KIF20B, FMN2, ASF1B, KIF23, CXADR, H1-5, MYH3, KIF11, PPBP, XRCC2, TMEM132E, TUBA8, PRKG2, PPFIA3, SPAG5, ARTN, CX3CR1, THSD4, CTRC, SLC20A1, SHCBP1, GADD45G, TMEM132C, SLC6A17, SCIMP
Column: ART-75-2148-s005.xlsx-Venn_Diagram_Lists-Unnamed_12

Paper: PMC10952620 (part 1 of 4)
